Paper: PMC12874702
Source: Rummagene, which extracts columns of genes from supplementary tables. Genes are given as human symbols even where the study used another organism, and not in the table's order.

Column: 12943_2025_2545_MOESM11_ESM.xlsx-Sheet1-m6A-modified_arcRNAs
Genes (207): TBXAS1 AOAH TAS2R46 PRXL2A ERI3 VSNL1 SANBR RBM19 SUPT6H TXNL4A OAS1 UCK1 YPEL1 TMEM214 TIGD2 POLR3E MT1E ZNF778 FXYD5 ZNF77 GCA ZNF277 SMPDL3A RPS14 SMIM26 NKIRAS1 SP1 ZNF23 PABPC3 P2RY6 TAF1L SAMD1 GRIPAP1 ELP4 ZDHHC18 HYOU1 UBA1 CISH PSMB7 HES6 ABHD12 ATOSA TRPM2 TARS2 GMFG SOX12 TTLL4 SLC45A3 RHCE ZNF878 ITFG2 MFSD2A COX14 AK9 PLA2G4A MYOZ3 MACF1 SIK1 RPS24 MAN2A2 MTFP1 TOMM40 CLSTN1 GADD45A RYR2 KIF3A DDX19B RPS5 IL16 EPAS1 PPP6R1 L3MBTL2 RPL35 HSD11B1 EPOR H2BC17 ZNF791 INTS5 GYS1 STIM1 CMIP BRD3OS SLC10A1 HM13 PPFIBP2 TAS2R50 TBK1 CLK3 FAM216A NFATC1 NRDE2 DNPH1 OTUB2 RAB1B DDA1 GALNT2 ANKRD40CL ANGPT1 AKIP1 ZNF675 NOTCH1 FIP1L1 PPP1R14B TRIO PSMA5 MICAL3 TNRC18 FRMD5 FAM217A GTPBP3 ZNF783 TNFRSF1A PIK3C2B PAK5 POLD2 LRRC4 NOP9 UPF3B GNG7 TNIP1 RBBP8 TRAF3 H2AC14 ST3GAL2 ATP6V0D1 SULF2 SYNE3 IFT81 KLHDC7B COPE TMED1 ATOSB ASB1 MFHAS1 RAB24 PPP1R3E CTNNAL1 ZNF766 BCL2L2 HNRNPU MLANA FBRSL1 GHSR TAS2R20 SIRAL1 ZNF790 ZNF549 PTPN7 USP50 CCNG2 RNF214 AMBRA1 EPOP ANKRD36B GOLGA2 PCNX2 ZNF524 TUSC2 MRGBP AGT FBH1 HORMAD1 H4C13 PIMREG RIPK1 HMGN5 SRGAP2B H2BC11 SIGIRR INHBE RMP24 PIAS1 CXCR6 KLHL21 CYTH2 SLX4 HAS2 NUDT7 RARA SEC13 DLX1 USP54 ALAS1 HMG20B PLEKHJ1 HMCES PLEKHG7 OSM HRC MAGEF1 DCAF4L1 TUSC3 ZNF75D NDUFS3 RIPOR2 MICAL1 PLBD1 TOR2A SEMA4A ACOT8 PROSER2 LRRC37B LMBRD1 UBE2L6 RBM6 TNFAIP2 PVR
